Source: Rummagene, which extracts columns of genes from supplementary tables. Genes are given as human symbols even where the study used another organism, and not in the table's order.

Genes (5): SCN3A SCN9A FGF13 SCN4A SCN5A
Column: v1.xml-Table_1-Protein

Paper: PMC3518584
